Paper: PMC11711226
Gene lists read by software from the paper's tables and supplementary files (Rummagene). Names were converted to human gene symbols, whatever the organism studied; row order is not kept.

Column: BTM2-10-e10712.nxml-TABLE_2-Marker
Genes (5): CD44 CD4 CD8A SELL FOXP3
